Paper: PMC3313858
Gene lists read by software from the paper's tables and supplementary files (Rummagene). Names were converted to human gene symbols, whatever the organism studied; row order is not kept.

Column: 1471-2172-13-9.pdf-3-Locus; 1471-2172-13-9.nxml--Unnamed_0
Caption: real time PCR using SYBR green (Qiagen) on an ABI 7500. Ongoing transcription of IL-**1**  Primers for steady-state mRNA and primary transcriptIL-4IL-13IFN-γIL-5IL-17AIL-17 FIL-10IL-10 priT-betGATA3RORγTactinTBP
Genes (8): IL5, IL10, TBP, GATA3, IL4, IL17A, TBX21, IL13
